Paper: PMC12821873
Source: Rummagene, which extracts columns of genes from supplementary tables. Genes are given as human symbols even where the study used another organism, and not in the table's order.

Column: 12864_2025_12037_MOESM2_ESM.pdf-4-Unnamed_0
Genes (11): FAS, HLA-DPA1, MCM7, PGK1, POLR2A, POLR2B, TGFB1, TOP1, TRAF3IP2, TSR1, USP7
